Paper: PMC10518340
Gene lists read by software from the paper's tables and supplementary files (Rummagene). Names were converted to human gene symbols, whatever the organism studied; row order is not kept.

Column: 41392_2023_1630_MOESM5_ESM.docx-1-Abbreviation
Caption: analysis. Interestingly, we revealed that LRPAP1, a chaperone-like protein, interacts with 2Apro (Supplementary Fig. **S1a–c**)  Supplementary Materials
Genes (10): HNRNPL, HSPA8, LMNA, LRPAP1, MACF1, TBP, TLN2, TUFM, ZFP37, ZNF70
